Paper: PMC3431945
Gene lists read by software from the paper's tables and supplementary files (Rummagene). Names were converted to human gene symbols, whatever the organism studied; row order is not kept.

Column: 3473.nxml--Gene
Caption: different ABC transporters and for β-actin were determined by reverse transcriptase-PCR using specific primers (**Table 1**)  Primer sequences used for reverse transcriptase-PCR analysis of ABCC1, ABCC2, ABCC6, ABCB1, ABCG2, and actin expressionABCC1ABCC2ABCC6ABCB1ABCG2
Genes (5): ABCB1 ABCC6 ABCG2 ABCC1 ABCC2
